Source: Rummagene, which extracts columns of genes from supplementary tables. Genes are given as human symbols even where the study used another organism, and not in the table's order.

Genes (7): DMP1, MEPE, GAPDH, BGLAP, IBSP, SPP1, SMAD6
Column: 1414-431X-bjmbr-53-9-e9750.nxml--Gene
Caption: GAPDH was used as the ‘housekeeping' gene to normalize RNA expression. The RT-PCR primers (**Table 1**)  Primer sequences for specific genes associated with osteogenic differentiationGAPDHBSPDMP1MEPEOCNOPNSMAD6

Paper: PMC7413614
